Paper: PMC10028122
Source: Rummagene, which extracts columns of genes from supplementary tables. Genes are given as human symbols even where the study used another organism, and not in the table's order.

Column: CAM4-12-6401.nxml--Correlated_Gene
Caption: the TGCA ovarian cancer dataset, using Spearman's correlation coefficient cutoff value of 0.5 (Table **2**)  Genes significantly co‐expressed with BDP1 in serous ovarian cancerMTX3SREK1RAD17CHD1TNPO1ARHGEF28AGGF1GUSBP3GOLGA2P5FNBP4ZSWIM6UTP15LUC7L3ZFC3H1MCCC2NKTRERBINPPWD1GTF2H2CPOLKCELF1TARDBPMSH3TRIM78PSCAMP1CPSF6ZFYVE16JMYSLC30A5PTCD2
Genes (27): ARHGEF28, CHD1, RAD17, POLK, SLC30A5, ZFC3H1, CELF1, JMY, SCAMP1, PTCD2, GTF2H2C, TARDBP, ZSWIM6, CPSF6, UTP15, TNPO1, MTX3, MCCC2, SREK1, NKTR, MSH3, ERBIN, FNBP4, ZFYVE16, PPWD1, LUC7L3, AGGF1
